Paper: PMC6393505
Source: Rummagene, which extracts columns of genes from supplementary tables. Genes are given as human symbols even where the study used another organism, and not in the table's order.

Column: 41419_2019_Article_1397.nxml--Gene
Caption: were related to EMT in our models, and then the differential expression of the 1**2**  Expression of genes related to EMT after TGFβ and TNFα treatmentCDH1ACHNMCF10AEPCAMCDH2VIMZEB1ZEB2SNAI1A549OCLNETS1FN1SDC1SNAI2
Genes (13): CDH1, CDH2, EPCAM, ETS1, FN1, LARP6, OCLN, SDC1, SNAI1, SNAI2, VIM, ZEB1, ZEB2
